Gene lists read by software from the paper's tables and supplementary files (Rummagene). Names were converted to human gene symbols, whatever the organism studied; row order is not kept.

Genes (1865): NOVA2, RSPO3, RASGEF1C, GABRG1, RUBCNL, PLXDC2, DNAJB5, KCNG3, EPHA5, CPT1C, AQP9, DIO2, RPL36, PDE1A, NABP1, MYL12B, WDR77, STRIP2, TMEM256, CMTM7, ARHGEF35, SST, SIX3, RNASEH2A, PRKCG, EMP3, MT1F, TNFRSF11A, NETO2, ASB1, POLR3GL, LGALS7B, RYR3, GLRA3, RADX, SDK2, KRTAP4-8, CACHD1, LRRIQ1, SLC8A2, GALNT18, HEYL, TMEM45A, PPP1R2, BEX2, SPRR2G, MRPL37, MIIP, NR2F2, NUDT10, SLC1A4, HOPX, PKIA, P2RX2, CHCHD5, RPA2, CACNA2D1, GRIN2B, DRD2, PLTP, CRNKL1, LRMDA, ANO3, RIMBP2, GPR25, TBC1D14, SRRD, PLAAT1, WDR54, ANKLE2, FYB1, NHP2, NEUROD6, KCNK13, MUC19, AMIGO2, NPY5R, C6orf52, AMN1, LSM3, RDH10, SUMF1, ACTR10, UQCC2, HHIPL1, TADA1, STYK1, PRRT1, TMEM272, HRAS, PNMT, GP1BB, GRTP1, PTGER3, NRL, DYNLL1, CCKBR, ZGRF1, XYLT1, PARVG, EID2B, ZNF436, SNTG2, ZDHHC12, GRID2, GABBR1, PCED1B, KLHL2, PSMD13, CAPSL, ATP7B, UNC13B, BLM, GRM2, BRINP3, ALOX5AP, GRAMD2A, MRPL28, VIT, DENND2C, TPM3, IL13RA2, ADRB2, PCDH20, NUDT11, IDH2, DHRS9, CFAP45, MRPL49, TNNI3, TRAPPC2L, IRF2BPL, NUTF2, LRRC56, DOK6, MAP2K1, LILRB2, ABHD1, LDAF1, CITED4, ONECUT1, EYA2, PLAAT5, PLPP5, RMI2, PTBP2, RNASET2, WTIP, FABP3, SLC39A10, TYRP1, C1QTNF2, RSPH10B, CDH9, SLCO4C1, LRRC42, HPCAL4, CHD3, PTPRC, PDGFB, CHCHD6, TMEM132A, TLL1, ADAMTS19, NAF1, TECPR2, SLIT3, PDYN, CIP2A, SLC27A2, GPR88, CDK20, DUSP14, PAMR1, EPCIP, TBCA, LOC728392, TANGO6, SAG, MRTO4, GOLGB1, GARIN1A, CFAP96, RNF7, ADAMTS3, MS4A8, PCDHGC3, CAV2, GABRA2, KCNMB4, PPP1R42, TSPAN4, BHMT, ZNF608, PEX19, USP11, SMIM29, RNASE6, PYDC1, WDR62, CCR1, CYBB, PNKP, SLC26A4, KCTD15, CCNYL1, TYRO3, CDCA7, SLC37A1, EPHA6, KCTD2, CELF3, AP3S1, PKD2L1, IFT25, COP1, EDF1, PAFAH1B3, FAM181A, ACADL, PPIL6, DTX1, GULP1, CPLANE2, NXN, NDP, ZNF572, GPRIN2, RTL10, PTPRQ, TOMM6, CRMP1, CRAT, HLA-DOA, FAM149A, CXADR, PDCD5, C2CD2L, CYP4Z1, HSD17B14, PTPRZ1, INSYN2A, UBE2J1, FBXW9, NR4A3, LRRTM1, PDLIM3, SSR4, OBSCN, CHRNA3, PEG10, BANK1, CROT, OR14I1, APOO, GDF1, MRC1, E2F5, PGAP1, CALB2, IFT27, HNRNPC, ANXA8, CCDC148, CD84, PACRG, ASTN1, ERC2, HTR3B, PYGL, TMEM200A, HDC, PTGER4, ADTRP, C1QC, LYVE1, HYI, NPPA, ARHGAP4, PLEKHO2, TTC9B, VSTM2L, SSTR2, RILPL2, LY6H, CFAP276, C4A, FILIP1L, RASL11B, LARGE1, TRIM24, KCNN3, WNT4, GLDC, ESD, TMEM215, HMGCS1, DDN, VTI1B, CES4A, CA4, ZMYND12, DSEL, CDK2, DENR, UNC5D, SPICE1, SCGN, TLR1, PTGFR, WNT7B, VAPA, SH3TC1, PCDH15, NCAM2, MT2A, CASK, ATF7IP2, DAND5, HRH1, GTF3C6, NR2E1, GLUD2, XAGE1B, RAB40B, SLC1A6, ADISSP, ARHGAP12, UMPS, PCOLCE2, FKBP14, ATP6V0A4, PHEX, STX1A, TCEA3, EFEMP2, TXN, FAM32A, FOXRED2, LASP1, TIPE2, MRAS, PLPP4, BLNK, STK17A, NKAIN2, CADM1, CSPG5, NICN1, TTYH1, CYS1, DGCR6, DACH2, MDGA1, IL12RB2, TRIM17, CYP4X1, MIF, TMEM107, CYRIA, GPD2, DRD5, MINAR1, LY86, TRDN, SMARCA1, DOK1, SLC2A4RG, RTP1, CCDC85A, LAIR1, SPRY1, SLC9A7, UCHL1, EHBP1L1, PTPRA, PTPRN, THPO, CAPG, GRIK2, ARRB2, TNFAIP2, SAMD3, SLC2A14, SPATA31E1, ALYREF, PRDM12, HK2, UBL5, FGD3, ARPC2, APBA1, TRAPPC6A, GMFG, PANX1, SIL1, SLC60A1, TP53I11, CYP26A1, VAMP8, CNN3, HINT3, DNAL4, MEST, RGS4, CHMP1A, TAF10, MESP1, ISOC1, RPL31, SCPEP1, NAGK, ABCA1, UQCR11, STOM, GGCT, PDGFD, NOCT, BAIAP3, SLC7A4, DMC1, MATN2, ATXN10, IL33, TYW2, FAM229B, EGR3, CLEC4G, SAXO4, FIGNL2, DUSP26, RGMB, SPMIP2, NEUROG2, SH2D5, FBP1, PARVB, METTL5, NNAT, NECTIN1, UTS2B, MAGED4B, MEIOB, GSTM2, WDFY4, CFAP68, PSD4, RGS22, C16orf95, ARG2, CALCR, FKBP1B, EPHX1, RD3, DHDH, SYN2, DDAH2, DNAJC2, SPATS1, GRAMD4, ARMC10, COMTD1, OTUD1, NTNG2, ARK2C, SPATA4, ADGRV1, STAC, POLE4, CLPB, COG5, SLC27A5, ZFP69, DLL3, GINS2, DNAAF1, ALDH9A1, MYO1F, CEP170B, DHX58, OXTR, SH3RF1, CTXN1, TRIB3, HECTD2, SLCO1C1, PSD, NEXMIF, DERL1, POLR2G, SCIN, AKAP5, ARL9, SAP30BP, SIDT1, GALNT14, VKORC1L1, LRRC61, RIIAD1, NLRC4, PCDH19, PTPRR, KCTD4, DAPL1, GYPE, BHMT2, DCUN1D5, GUCY1B1, SIRT3, SDC3, FAM228A, NPY1R, FSIP1, TTLL1, KLHL35, MOCOS, TDRD9, CDC6, TVP23A, TMEM132D, PDGFC, MMP28, GDPD2, HMGCR, PSME2, RPS6KA6, CENPW, RNF181, SYT10, NT5DC3, FAM184A, RAB40AL, SPC25, SMIM19, EEF1AKMT1, FUCA1, KLHDC8A, CMSS1, PXMP4, MEIG1, KLHL1, OCA2, TWIST2, VPS37C, SCUBE2, PSIP1, SFTPD, ACTG1, PIM2, FZD8, CMAS, KCNG1, RUSF1, PIGQ, FTL, OTUB2, RHEBL1, BORCS7, BCR, GNG4, SPATA1, CSGALNACT1, KRT86, SLC30A3, TMEM53, SAMD14, SLC25A22, LGALS7, SVOP, BAIAP2, SCGB1D1, KLHDC8B, BATF3, FBLN2, RPL12, AGPAT2, LRRC36, ITFG1, DNAAF10, SIRPA, MYRIP, SOWAHD, GLT8D2, TYROBP, ESYT3, TYMP, GIT1, ARHGAP6, ADCY7, SLC75A1, GSTM1, PGBD5, GGTA1, GPR83, CRYM, APOE, LYZL4, SARDH, SHF, POLR2L, SEZ6, PNPLA4, CATSPERD, SYTL1, APOC4, RTN4RL1, RAPGEF4, ZNF544, CCNA1, ZNF883, NTSR2, ATE1, MN1, KIF26B, SP5, MPV17L2, TAF7L, NANOS1, WLS, NDST4, RMP64, NEURL1B, NELL2, SPMAP2, IGSF10, CDH11, DAW1, IQCJ, DCSTAMP, TMSB4X, STK32C, PSMB7, LANCL2, M1AP, ASH2L, MT1B, MED19, MAGED1, LINGO2, IL1B, BPHL, CD68, KCTD12, MTHFS, CNGB1, OGG1, PLSCR4, FNBP1L, SAMSN1, VAV1, ACSL4, DNAAF19, ERICH6, PLCG2, MC4R, WDR17, SNUPN, MAST3, SLC41A3, COPZ1, KLK5, PTPRO, SQLE, MMAA, FUT1, QTGAL, NMNAT3, GPRIN1, CAPZB, TMEM205, ADAMTS8, STK25, PITPNM2, GABRA5, FHOD1, NFKBIE, SCN3B, RAB3B, DCHS1, CA11, RRAGB, MED24, MYL5, CXXC4, SLC24A3, UBQLN2, ASS1, CLSPN, THNSL1, TERF1, TSEN34, TSPAN17, LST1, UQCC6, AP1S1, AK7, SEMA3D, RPAP3, TRIM6, SYT5, DENND2B, TAC1, LIN7B, LRFN4, OXCT1, UQCC5, LCN12, VPS37B, AKIRIN2, FABP5, LUZP2, ADAM28, TRIM22, NEK2, CFAP300, MILR1, CASTOR1, ARHGAP45, BIRC3, FREM2, PDK2, GABRB3, RSPH9, DENND1C, ZMYND10, SERP1, CNIH2, ZNF26, CDH3, ELOB, CRYZ, MEDAG, CMTM8, GNAI2, RASGEF1A, PEA15, COCH, ERICH3, CD63, HTR2C, DCTD, CSF2RA, B3GAT1, TMEFF2, NKAIN3, PRTN3, TMEM86A, SNX2, SSBP4, TCP10L, P2RY13, GPM6A, FOLR2, GPR160, FGGY, CASP1, C3orf52, DNAJC30, CNTN1, SUSD3, CTSO, MYO16, ADGRL3, CMTM1, ADGRA3, CLBA1, ADI1, GATB, PRMT6, BTC, LRRC57, RAP1GAP, CDKN2D, TAFA1, ZMAT2, DCAKD, CHSY3, LARS2, RPL39, GALM, SYNPR, CHST9, SLC16A2, TFPT, GNG12, GRM1, CCDC68, RFTN1, DNAJA1, WIF1, LGI4, PRPH2, LPAR4, SEZ6L, MICOS13, ZSCAN18, AP1M2, ACOT2, FBXL16, TBC1D24, INAVA, CYB5R1, DTNBP1, ERI3, CLDN10, TM2D3, SNX7, IMMP2L, FAM171A2, C1S, LRFN2, CALHM6, FAM117A, GIMAP2, COG1, WDR31, SPA17, ABHD17C, TLR3, RAB23, MT1H, ATOH7, GSTO2, LRCH2, TGFB1, PHACTR3, ASB5, CCDC8, ANGPTL1, NBL1, DIRAS3, HES5, ERH, LINGO1, C22orf39, TMEM47, DIAPH2, BSPRY, C14orf132, MPEG1, TSPAN33, CACNB3, C1R, CDC42EP4, OR13C5, CDH4, TMSB10, GLO1, IGSF22, RSPH14, CD247, PPP1R26, TMC5, PGAM5, RNASEK, NSUN6, PCDH18, TP53BP1, PYCR1, CEP83, TLR7, KLHL26, GDA, KLHL25, ECHDC3, RHPN2, FRMPD2, FGL2, KL, TMEM106C, PPEF1, TXNL4A, PDXP, NLE1, GJA1, TMEM263, CCDC24, SYT16, CAMK2D, B3GALNT1, SPATC1L, GUK1, CREG1, TMEM91, CLPP, MBLAC2, SPON2, DCAF7, AMELX, OPRM1, CTSH, ZNRD2, HADH, NAA10, RGR, CA10, PCBP3, ARMCX1, TEKT2, SLC16A8, DDA1, MPP2, NDUFA11, LCP1, CYP2D6, MARCKS, CNR1, FAM9C, SGSM2, LRRC3B, ALPL, CYP2C18, CHAF1B, CPNE8, FAM107A, ELL3, CPAMD8, STOML1, PIANP, DHRS2, ATP8B4, SGSH, RPS18, TBC1D26, SHISAL1, MYB, EXPH5, SYTL5, TIMM10, WDR86, SPRN, TNS3, ADIRF, CLYBL, DDRGK1, MEPE, MDP1, SERPINF1, CLXN, ANGPTL6, ADRA2C, BDKRB2, CCT5, KLHL13, PLCD3, CDH10, VWA5A, EGFL6, DCLK3, MUC3B, NPTXR, DCAF11, RGS20, ARHGEF5, AVIL, NBAS, BDNF, ZBTB8B, NELL1, CD24, HPCAL1, VASN, GRB14, SLC2A12, CTC1, ME3, PLD6, TMOD3, L3MBTL4, PWWP3B, CCIN, SHC2, SLN, NIPSNAP3A, TIMP1, TMEM208, CD200, PTER, STK32B, PCSK5, RNASEH2C, RBP4, FADS3, GOLM1, NOL4L, FBXO2, LTBP4, AKAP14, ACTR3B, APOC1, IFT22, MYH15, PRAF2, TCAP, CPNE7, SEMA4F, ZG16B, ALKAL2, ACY3, ASIC2, PHF13, MT1A, GPR6, SAMD15, DNAH14, PON2, TMEM130, HCK, HGFAC, CGREF1, ABHD16B, ACOX2, LGALS13, PARD3B, MCHR2, TTYH3, NCAN, STAG3, CAMK2N1, TRIM71, PALMD, ATP6V1C1, SUB1, CD83, SAPCD2, RAB27B, TMEM234, C1orf50, BFSP1, LY6E, FKBP1A, PRXL2B, LDHD, SLC25A18, C1QL2, GARIN1B, LIMK2, WDR25, ST6GALNAC5, FZD9, CDH13, FAM120AOS, GOLT1A, MORN4, PSORS1C1, TG, PTGR2, OAZ3, MAPK8IP1, KLK10, MAGEH1, LAMB1, GHRH, SNCG, ARHGDIG, PBXIP1, GHR, GPR39, CREM, TEK, RXRG, VAT1L, RAB3C, FILIP1, HBZ, PLAC9, NKAIN4, TNFSF13B, RHBDF2, PITPNM3, GTF2F2, FGFBP3, RIC8A, BRD7, CHRDL1, FCGR2A, CACNG3, RAB34, ACKR3, TCTA, ANKRD55, LYN, NUMBL, TENM1, ARFGAP3, TP53I3, RTL9, KCNJ1, CPE, FADS2, SLC27A3, OPRK1, RUNDC3A, PCDH10, MB21D2, DRC11, B3GNT5, CPLX3, VSIG4, GNB4, YJEFN3, SAMD9L, PPP4R4, CIMIP6, PTCH1, HES4, RRAS2, CLDN20, HCST, RIPOR2, MGAT4B, PLEKHF2, TACR2, EPHA3, DPH5, ADAP2, ACOT12, CHRDL2, FAM110C, CEBPA, NRG3, LCMT1, IKZF1, WDR6, GPR68, AMZ1, NPTX1, GSTM5, PSENEN, SHCBP1, CACNA1S, LYPD1, NOL4, CYP46A1, PPP1R1B, LYRM9, DMGDH, ASPHD2, RPN2, DRC1, ADGRB3, CELF6, SYNGR3, ASCL4, NUDT2, HSF2BP, SIGLEC11, SPMIP4, S100Z, BNIP5, CFAP52, ERBB2, NCKAP1, PRKN, INKA1, APCDD1, SYTL2, EMID1, GRM8, B4GALT2, LAMA1, MRPS16, NIBAN1, PAX6, LAMP5, MORN2, ENOX1, TSPOAP1, COL20A1, ZCCHC18, TUSC3, DNALI1, CARTPT, COL5A3, CIB1, PTPRF, MPL, CACNA1F, XK, TOM1L1, UPP2, ARPC3, IMPACT, PSMB1, GPR183, NWD2, TNNT1, SLC7A11, TPX2, WBP1, SP8, PGM2L1, MYH7, ABLIM3, VANGL2, SLF1, PIK3C2G, PNCK, RGS14, GABRB1, INTU, ZCCHC17, PNMA5, RILPL1, ADRA1B, NUPR1, DENND6B, KLF10, TMEM219, MZT2B, METTL6, FSTL5, IFI27L2, DYRK3, SPMIP8, ZBTB44, C1orf21, CALB1, NADK2, CD36, COL9A1, EXOC6, TH, TSPAN16, TRHR, RAB32, GNPTAB, UBE3D, CENPF, ZNF831, KCTD10, SMAD2, SNRNP27, TAC3, C2orf80, ACOX3, CORO1A, F12, COL23A1, CCL28, ST6GAL2, GAL3ST4, HBQ1, PLXNA1, UHMK1, SLC39A12, A1BG, MSANTD1, H2BC12, RS1, SRGAP1, FERMT2, ANKRD6, SMAD1, AP3M2, CENPH, DNPH1, HBG2, LSM7, DUSP9, NELFE, ENO1, RELN, TMEM255A, NRP2, RC3H2, EDARADD, PPP1R1A, TRIM27, CSNK2A3, RASAL3, DOCK7, CETN2, UBE2S, CLDND2, IDS, CALML3, MMP16, IRX2, KCTD17, RAVER2, CTNND2, TRIML2, LHFPL3, ACAP3, PDLIM5, RPL39L, SAPCD1, ALDH1A2, TFEC, LHX2, FANCL, ANOS1, FGF22, SLC4A3, PID1, ARL16, BLCAP, PYCR3, NSDHL, CD5, CCDC90B, DCLK2, SH3BGRL3, MT1G, RRAGD, NOG, ADCY2, MTCH1, PFN3, SUSD1, SOX11, UROS, CFD, DERL2, ARMH1, SEMA6B, TRAIP, SUMO3, SARNP, B9D1, CIB4, ENTPD6, SWI5, CHRNB1, PIWIL4, TMEM54, STK32A, GET1, SELENBP1, KHDC3L, PGA3, ACOT8, APBB1IP, KCNA4, SH3GLB1, TINCR, PPCS, TNN, MGMT, RYR1, CYP2C19, RASGEF1B, PRKCD, SHANK1, UCHL3, FAM151B, TLE1, GPT2, IL17RD, ANKRD50, CCDC196, ISG15, RLBP1, STUM, ATP8A2, MRTFB, ZNF521, MTPN, ZNF391, ADCYAP1R1, TRIM36, CD33, APOBEC3F, RHOC, CEP15, CCDC158, ZCCHC12, TSPAN6, GMFB, DISP2, SLC25A23, CCDC85C, COL10A1, HDIP1, DGKA, PRODH, CIMAP3, TWIST1, NDN, STK17B, OR6C2, CD86, RUNX1, PMVK, ST8SIA4, NXPH1, GNB2, KLK7, SLC22A10, NUDT18, UFC1, ODAD2, YWHAH, RASAL1, C1orf115, PDZD2, XKR4, TFAP2D, MTARC1, ITGAX, UHRF2, MCUR1, FBXO3, GNG10, PARVA, GLOD4, CAMK4, ANXA11, ZNF449, KIF22, MAPK3, EIPR1, NR0B1, SMPD2, TIMM8B, TMEM176A, LPAR6, AFF2, CSF1R, MAMLD1, WNT16, ZNRF1, PPM1M, SSTR1, CELF4, STON2, C1QTNF9, EFNB2, AKR7L, TMEM176B, CSMD3, LILRB4, GRIN3A, JPT1, CRYGN, COL21A1, MOB1B, IL18, JPH4, CEP72, C8orf34, FREM3, LRRN1, MYBPC1, IDNK, ZCWPW2, RAB36, DNAH9, HPCA, RPL32, CPNE3, C1QTNF12, CHST1, KIF2A, DNAJC12, SLBP, STAB1, PUSL1, COA3, SLC9A2, HACD4, ZBED11, MLIP, GLRA2, SORBS2, SCN9A, TTPAL, NQO1, RTBDN, INSM1, FDXR, ENC1, FARP1, DYNLT2B, SELENOW, ABR, TTC8, HK3, PON3, S100A10, ZFTA, ADGRG1, SOWAHA, CARMIL3, IGSF6, CFAP95, ICAM3, CAPN12, SOX4, PTPN3, TMEM59L, PSD3, SLC26A11, NPY, CREB3, BEND4, DCAF4, NDUFAF8, ETNK2, MMD2, DMRTC1B, CAMKV, CLEC9A, STING1, ADM5, APAF1, SLC7A7, VDR, PTRH1, MVD, SLC29A4, GABRA3, THRB, LSM4, CFAP157, KLF8, P2RX5, ASPG, MMD, RALGPS2, ROBO1, ARRB1, ST6GALNAC6, PRMT2, C1QL1, TCTN1, SFMBT2, R3HDM4, FAH, MAP3K19, DRC5, TOX3, DNAH6, AIF1, C19orf25, MNDA, GLI1, ATP2B4, LIPH, GPC4, ACVR2A, ITPRIPL2, FHIP1B, SELENON, SYT17, LRP1B, VPS37D, ALOX5, MECOM, CFAP144, COPS4, RGS8, LOXL3, HKDC1, CX3CR1, ARMCX2, GLCE, GAP43, AQP4, PKIB, CFAP100, PCBD1, SLA, RAB8B, PRSS23, MAPK11, AKR7A3, C1QA, MGST1, SMARCD3, TUBB, TRIM34, CCBE1, NPDC1, ARL15, CRIP2, FLRT1, CYTH4, TLCD5, RUNX1T1, PTPN9, EIF4EBP1, ASCL2, ADAMTS9, ICE1, TMEM18, TRPV2, NAA11, SRM, GRIK5, RSPO4, ADSL, IHH, EEIG2, DCAF15, LCN15, POC1A, NLGN3, NOPCHAP1, DAP, NUDT17, CHID1, PTRHD1, SPATA33, E2F3, DRAXIN, ZNF215, SLC2A10, ETNPPL, PLB1, ANKDD1A, FHOD3, NIT2, RGS10, GRP, WSB2, CUL2, TTC23L, LOXL1, LONRF2, MAD2L2, HLA-DMB, IBSP, C1QB, SLC30A10, JADE2, MCUB, C22orf23, DDX25, HTR1A, DYDC2, CNTN3, NPHP1, TPPP2, CBLN1, RAE1, SLC15A2, PTPRG, DPYSL3, DECR2, CRLF1, RPS10, CDH8, GSPT2, IQCK, BCL2A1, SEL1L2, ARL10, ARHGAP18, GCNT1, WFDC1, VBP1, SKAP2, ATP6V1H, PRKG1, PELI1, PABIR3, FAM241B, ABI1, SLC15A3, WIZ, KCNB2, NECAB2, HTR3A, GRIA1, MPHOSPH6, SLX9, RRP7A, RSPH1, SCN3A, GPC5, UBE2D2, MSMO1, P2RY12, SIN3B, CFAP251, ARHGAP28, FRMD3, GLP2R, LRRC73, HMGCL, THRA, ARB2A, RHBDD2, C3orf70, PROC, GSS, VPS26B, FNDC9, SLC35F2, PTS, EIF4E2, SLC29A3, METTL9, NUS1, SULF2, TDRD5, HLA-DMA, VXN, NPTX2, BEX1, CARD16, DOK4, PDGFRA, AP3B2, FCGBP, ASXL3, TUBB2B, SLC4A4, ATP5IF1, FAM171B, AQP3, YPEL1, HSP90B1, TIPE1, KDM1B, ZDHHC15, OAF, TMEM108, BLVRB, TMEM17, CDO1, STIM1, RBM24, CPNE5, GPNMB, C16orf89, KIF21B, DDAH1, CCDC167, BABAM2, DGKB, DCDC2, C1orf53, PYCARD, CHMP1B, EDNRB, THNSL2, PCDH8, TMEM68, NETO1, MED16, ENSA, TNKS2, VEZT, RNF150, GUCA1A, SIVA1, RFK, LGALS2, CRHBP, ATOX1, RPL37, MAF, LMO1, CORT, C2orf69, FXYD6, MACROD2, YWHAZ, TMEM238, IGFBP5, PLCB2, VPS29, EMG1, GPR34, FBXL13, NHLRC1, EFHC2, FZD2, ITGAM, TBC1D10A, TUBB2A, PBX4, TCF7L1, SLC22A9, MORN3, NACC1, DPYD, UBE2L6, SNCA, FZD1, MEA1, GSKIP, S100A16, DUSP18, PAK6, PSMB2, LMAN2L, FABP7, WNT10B, GABARAP, AK8, TXLNB, TXNRD3, MR1, KLHL23, TRPC4, NEURL1, PTCHD1, MLNR, LRRC24, GSG1L, EXD1, CC2D2B, BCKDK, PLD3, RTL6, ACSM5, NAV3, CFAP119, DACT1, LMO3, AKR7A2, NXF2, SBF2, S1PR1, PLXNC1, NUDT14, EFR3B, CYB5D2, PYDC2, CFAP90, NUDT16L1, SH2B3, GNG2, TMEM42, SUCNR1, GLI2, SLIT1, DNAJC25-GNG10, SMO, LRRC7, GRIK1, PPM1N, SEMA4A, GUCY1A1, TPH2, LAT2, CNMD, SERPINB2, DNAJA4, WDR13, GALNT10, SNX3, RGS18, ICAM5, BYSL, CDC42SE2, CENPVL1, MAN1A1, CALHM2, IL34, TKFC, ADORA2B, MAPK1IP1L, BBLN, MAPK1, ARHGDIA, PGRMC1, CPNE6, DRC10, PDE2A, RANBP3L
Column: 41467_2018_3811_MOESM3_ESM.xlsx-AHBA_n6_diffExpr_Cort_Counts-Limbic
Caption: 2587, somato/motor = 532, ventral attention = 30, dorsal attention = 39, control = **1**  Supplementary Data 1

Genes (17): SKAP1, MUCL1, RPH3AL, RBP4, METTL21C, SLC67A1, TNNT2, GULP1, CARTPT, PHLDA2, BAIAP3, TEX30, CTXN3, RTP1, FRMPD2, GPX3, ADTRP
Column: 41467_2018_3811_MOESM3_ESM.xlsx-AHBA_n6_diffExpr_Cort_Counts-Cont
Caption: 2587, somato/motor = 532, ventral attention = 30, dorsal attention = 39, control = **1**  Supplementary Data 1

Genes (6): GULP1, FREM3, PKD2L1, CARTPT, RBP4, BAIAP3
Column: 41467_2018_3811_MOESM3_ESM.xlsx-AHBA_n6_diffExpr_Cort_Counts-Default
Caption: 2587, somato/motor = 532, ventral attention = 30, dorsal attention = 39, control = **1**  Supplementary Data 1

Genes (1112): TMEM267, OVCH1, EGFL6, CDK20, LOC728392, RBM24, TC2N, IGDCC4, PLEKHG5, CNTNAP5, C1QL1, CDKL1, ELL3, STK33, AKAP13, PAFAH1B3, ICAM5, VPS37D, HS3ST2, PCDH11X, FSD1L, RPP25, RAB9B, ANKDD1A, OPRK1, CFAP300, CFAP144, COL1A1, MAP3K19, SPINK9, ARL9, LRAT, VMA21, VSTM2A, SAG, MAP3K5, THRA, SHISAL2A, EFCAB5, SLC7A14, BTG1, SLIT1, SLC16A2, ZNF483, CFAP119, C5orf47, WFS1, PCDHB10, PIM2, SUSD4, PLCH1, RDH10, NRSN1, PNMA2, OPRM1, SEMA3D, KIAA0319, B9D1, YIPF5, NIPSNAP3B, GMDS, SLC41A2, ARL4A, HNMT, EFCAB12, SPATA4, SLC25A30, TMEM215, H3C4, RNF150, CPO, ZC3H12B, NUDT10, LRRC66, PPIL6, GABRG2, RFC3, GPRASP2, GPR39, CAMKV, IGSF1, TMEM59L, FAM234B, SLC8A1, LFNG, PTPRO, ST6GALNAC5, INTU, L3MBTL3, ST8SIA1, GUCA1A, LY6H, TENT4B, NEGR1, TTC23L, GJB2, SFT2D2, PCDHA1, CYP2C19, PRMT2IP, SHC3, RIT2, TIMM8A, TEX26, GLP2R, TAFA2, SOHLH2, STAC, MAGED4B, DYRK3, C2orf80, ASTN1, LHFPL1, GPR162, CALHM6, ESPNL, CARHSP1, SERPINI2, SHCBP1, TRIB3, SSX2IP, WNT3, P2RY1, RAPGEF4, ZNF667, COMP, GABRA1, GULP1, TRUB1, TMEM238, GFRA2, RNF24, GDA, UBE2E2, SYT4, BAIAP3, TMEM130, KCNIP1, NEK11, CROT, OR13C9, LIPH, MPPED1, SDC2, BET1, PRKAR1B, PIERCE1, SCN9A, HTR1D, GLRA2, DUSP26, DNAH7, KL, ANKFN1, RAD18, PTGFR, FAP, CFAP46, ABTB3, SEL1L2, ACE2, ORC5, ARHGAP18, DOK6, DNAH8, TMEM107, BTBD10, STK17A, GNG2, ARL10, IQUB, IGSF3, PROC, SLC60A1, S100Z, NECAB2, NPFFR2, DACT1, ASIC2, SLITRK4, PGBDF, DCLK3, HBQ1, BRIP1, MMAA, KCNJ6, SEMA5B, SUGCT, SLC2A3, PPP1R42, PSMG4, ABCG5, RNF215, SSBP3, ABI3BP, TBC1D25, GFPT1, IMPG2, TMEM132E, TSPYL2, GDPD2, CFAP92, CIB2, TMEM54, GRHL1, KLF12, SLC24A4, ANKRD42, PTPRR, AKAP5, TBPL1, GLOD4, SDHAF4, DIO3, PCLO, TIMCC, C1orf87, FAT3, C6orf118, H4C1, KLRD1, PTPN9, ATG9B, ERICH3, ZBED2, CHML, ASS1, SBSN, ZNF827, SEMA3A, MARK1, RPL39L, GRB10, FZD3, RAI2, MRTFB, G6PC2, GFRA1, ZNF611, CDH9, GABRG1, ADAT2, MLIP, FBXL17, HMGCLL1, RTL9, PEG10, ALDH5A1, B4GALNT3, RGS6, PARD3, NAPB, PTTG1, SLC22A24, IFT74, PVR, NANOS1, C10orf105, MCHR2, GSTM1, H4C4, STON2, FAM110B, TRIM36, NPB, AIM2, GRIA4, CCDC24, PRKG1, INSL5, NLGN4Y, EFHC2, THBS3, KIF21B, DYRK1A, SPMIP5, PPARG, FGGY, PRRG4, FABP7, NCS1, FST, ADCYAP1R1, FAM149A, KLHL35, LYZL4, DMRTC1B, MACROD2, GABRB3, TMEM35A, ZDBF2, MTFMT, BEX3, LCLAT1, TMEM14A, SULF1, ANKRD55, DRC1, SPR, RFX3, SVOP, OCA2, PAK1, CETN2, LIN7A, PKP2, CDC42EP3, SENP8, CLXN, KHDRBS2, LACTB, TIGD1, SPRYD7, MRPS6, RADX, MBLAC2, RAB27B, TIPRL, POLB, MYO16, SGCZ, GLI1, TMSB15A, GBA3, UCHL1, TAF7L, PJA1, KBTBD6, NELL1, SSTR2, H4C2, HIGD2B, SERPINI1, TADA1, TAF1A, KCNA4, EPHA6, CRYM, HRH1, GABRG3, B3GALNT1, ADH4, PNMA3, PCDHGA1, RRAGB, MCF2L2, HNRNPLL, ALK, DAGLB, PTTG2, HGF, TOMM34, ODAD2, DGKK, PROK2, MYBPC1, NLRP3, COPG2, GAP43, ACVR2A, SSMEM1, SLC4A10, PPM1J, GTF2F2, GHSR, HENMT1, ZC2HC1A, BHLHE22, CALY, GLT8D2, PANX1, CACNA2D1, PIK3C2A, ZMYND10, PLB1, CHST2, RXFP2, PYDC1, DNAAF19, FOXO1, UBE2E3, DLL3, PRKACB, N4BP2L1, RAPSN, CREG2, SAXO2, CALML3, RD3, PLXNC1, GPR160, GUCY1B1, DYNC2LI1, GUCA1B, GPD2, GAS2, TTC9B, SLC35F2, LRFN5, MYRFL, DNAAF10, GLRA3, WDR54, DNAAF1, TPST1, TRHR, MAT1A, VIPR1, DHDH, DLEC1, GPR149, RPRM, SLA, CADM3, RIPOR2, SCIN, H4C9, GABRA3, TXNRD3, GSTM2, MAP2K1, MCCC2, MKX, HHAT, RBM11, CRMP1, PABPC1L2A, CAMKMT, BRINP3, SOX11, PKIG, NAF1, MRPL2, DSC2, MYB, NPNT, ZFAND4, SLC60A2, MCU, PXYLP1, UPP2, PITHD1, GCHFR, POM121, FBXO3, MGAT4C, EHBP1L1, VSNL1, PNCK, PDYN, CHGB, IRX6, RMI2, SLC7A2, CEP43, GRK3, KIAA0513, SEMA3E, RPS6KA6, TMEM61, PCDHGA6, NSUN7, DEUP1, HTR2A, SFTPD, ARL14EP, HECTD2, CEACAM6, PCDHGB5, DMGDH, ILDR2, CSNK1G3, FAM110C, BRINP2, MAP7D3, GRM7, MYRIP, ALKAL2, CADM1, PYGO1, BBS12, ZNF816, BRS3, ETV3L, CSPG5, DSEL, DCHS2, CARTPT, VSX2, DRD3, F2RL2, PCDHGB2, CFAP69, KCTD12, OR9A4, XK, RHBDD2, MYOM2, CFAP58, LRRC9, GOLGA7B, PCSK1N, HTR1E, UNC5D, SLC22A17, C22orf23, NEXMIF, CCNI2, GOLT1A, ICA1L, SORCS1, FEM1B, GAST, COL21A1, NAV3, TUSC3, SAMD13, ZDHHC23, MBOAT4, FSTL5, B3GALT1, CPSF6, ALDH1L2, C8orf48, TENM4, RIMBP2, DACH2, CHST8, PPP1R12A, RPF1, SARAF, RND2, SSTR1, PCDHGA9, INHA, NPTX2, MTMR7, GPRIN2, CAMK2D, PCDH8, MAGEL2, HSDL1, GABRB1, MAD2L1, METTL24, GCNT3, IMPACT, SCAND3, SLC35F4, AMZ1, SPANXA1, FSIP1, LRRC73, GOLM1, TENM1, EID2B, ARHGAP20, CNRIP1, NABP1, NPTX1, RGMB, SLC35F1, NEDD1, ZFTA, TAFA1, OLFM3, FAM229B, SEMA4F, MRAS, LDAF1, ZWILCH, FHL1, CCDC196, LAMP5, TP53BP1, CHAF1B, FGF13, TDRD9, PRRG3, H4C5, KCNG1, CISD1, SLC6A11, IRS2, RCN1, PARP8, SMCO4, CYB561, MTHFD1L, RARRES1, SST, PTER, CA8, BEX5, SPATA1, FAM86B1, H4C13, CALCR, N4BP2, C4orf36, GPRIN1, TOPAZ1, PTPRQ, COL11A1, FABP5, RGS22, HSPA13, PKIB, CENPVL1, PBK, FOLR1, ITM2C, CCDC171, SHANK1, TSHZ3, CIMAP3, DCDC1, BORCS7, TMEM255A, KITLG, FAM241B, SLC6A15, RSPH14, UNC119, POU3F4, SLC16A8, NAB1, MOB1B, PITPNM2, MESP1, TMPRSS6, MLXIPL, ZCCHC18, NSF, GSPT2, CIMIP6, CBLN4, SNCAIP, MYL7, FBXO16, PTPRN, BAG4, RXFP1, MECOM, LRRK1, ALLC, ATXN10, RSPH6A, SPMIP6, CCDC77, CFAP100, DOCK11, GPX3, CRPPA, CELF6, OXTR, YWHAH, MORN3, GLIS1, RBP4, FAM133A, RLIM, FGF12, SLC7A4, H4C3, CPNE4, TMEM17, PCTP, LRRIQ1, CXXC4, ERICH5, YIPF7, ROBO1, GABRQ, TUBB2A, H3C10, PRKG2, TCERG1L, SEZ6L, FAM47E, RPAP3, LRRN3, BPHL, TTC9, RNF152, ZNF214, PPEF1, USP11, BEX1, ACOT4, CCDC74B, MEST, RAB3C, CFAP52, MTTP, ALG10, ACTA1, RNF175, SLC25A31, TRPS1, DRC5, NEURL1B, ATP8A2, NMNAT2, FNDC9, IL13RA2, STAMBPL1, MAMLD1, FAM78B, FXYD6, PTCH1, OPN3, DAPL1, STAR, EPS8L2, TEX9, HES5, HMGB3, CYS1, IHH, DAW1, GYG2, MAN1A1, NDN, ALOX12B, C1QL2, ADRB1, TTC8, MCTP2, FAM81A, MID2, DNAI4, RTN1, MYO1B, KLHDC8A, LYPD1, KCNIP4, SLC13A5, SPRY1, C1orf52, ACADL, LRRC4C, LUZP2, MSL3, GARIN1B, MDK, RGR, C1QTNF2, HMGCR, ATE1, UBE2QL1, RIMBP3, SYDE2, VMO1, MPP3, CNOT7, SLN, RPRML, SLC10A5, RUNX1T1, SPIN4, PABPC1L2B, HDX, ZSCAN12, PGAP1, ARMC3, SLC15A2, HCRTR2, AK8, AP1AR, BLCAP, CCK, TRAIP, DYNLT2B, DNAH14, CENPF, PAWR, ARRDC3, CDCA7, WDR49, F12, NEDD4, CSNK1G1, SYT10, ATP6V1B2, MTMR8, ANKRD30BL, ANKEF1, ZNF184, GLUD1, DIRAS3, ZNF311, VAX1, RAB36, MRC1, PM20D2, CD24, MGAT2, IDNK, FAM161A, NEK2, STX1A, PITPNM3, NECTIN3, LINGO2, SLC2A13, GLCE, GLUD2, NIT2, KLHL7, CERS6, TMSB15B, GLCCI1, TRIM71, GPRASP3, PAK5, FCRLB, SHF, RNF2, TMEM89, PLXDC2, SLC26A11, CCDC74A, KCNN4, ZNF831, MAGEE2, RPH3A, CHL1, ADAM20, HS6ST2, LRMDA, TAS2R5, CLEC2L, TASP1, BEX2, GDAP1L1, ARMCX5, RNF38, XKR4, NUDT11, ENTHD1, RARB, CFAP54, SLC9A6, ZCCHC12, AK7, PACRG, RNF217, SLC26A4, UHMK1, FBXL22, CCR7, COL23A1, TDRD5, NOX5, LRRC34, AFAP1, FKBP1A, TMEM91, DNAH10, TXNRD1, CCDC181, PTK2B, DUS4L, CATSPERZ, PDIA5, HACD4, CNTN3, IGSF22, NAP1L3, PPP1R17, CNTNAP3B, APC, GRIP1, TMX3, PRKCI, HCN1, SGSM1, TNFSF15, CLVS2, FMO2, KCNT2, SNX7, KCTD8, DZIP1, ATP2B4, TMEM47, ESYT3, SLC30A10, MBLAC1, TXLNB, NRP1, ETS2, FOXP2, PPIL4, TAS2R4, PPM1M, ASCL2, TOP6BL, CRABP1, DAPK1, SDCBP2, GHR, MMD, TPX2, TBC1D24, SLC5A3, UTRN, NARS2, RWDD2A, BCL2A1, NAP1L5, SESN3, KRR1, NOL4, ZNF215, TTPA, PCDH11Y, C1orf226, SCG5, PPP1R2B, ZNF25, SAMD3, LRFN2, PALMD, CD247, CFAP91, LKAAEAR1, KLHDC8B, CDH12, SERTAD4, USP24, BMPR1A, CT45A1, CFAP90, PPM1N, PABIR3, CCNA1, ZBTB33, LYRM9, DRC2, PRSS12, CCDC6, STAT4, LRRC24, SCGN, PRKCG, CFAP251, NOPCHAP1, FILIP1, RASGEF1A, NR1I3, CPVL, CTXN2, MPZL3, HYKK, PKIA, CHODL, MAP2, KCND3, SERPIND1, ABCC4, ATAD5, RAE1, VWA5A, SLITRK5, RALGPS2, PYGL, GABRA5, CFAP276, H3C7, RHOV, ANKRD50, TMEM106C, ZPBP, FAM181A, CNTNAP3, SCG2, DGKA, VASH2, PRSS23, MAGED1, RIIAD1, RNF128, TLL1, SCN3A, PCDH19, NNAT, BCL9, CHCHD6, PRLR, ANKRD6, PGM2L1, SLC25A14, SHC2, ARHGAP28, CEP19, ARMCX2, FBLN5, NUDT17, GPATCH2L, HTR2C, CSMD3, CFAP47, ZBBX, CFAP20DC, H2BC14, BEX4, VWA3A, WNT10B, ADCY2, ZCCHC17, SEMA4A, ARHGAP6, LAMC2, SPATA17, VWDE, KCTD4, TPK1, H2BW2, HPCAL4, IRX2, GPR176, NMU, FJX1, NPPB, EPB41L4B, CMAS, MAPK1, RBM43, PDGFRL, TCTN1, SLF1, ZNF391, PABPC1L, SOX15, MPP4, ELAVL4, RASL11A, HDIP1, CLSPN, SYT16, SYN2, NPPA, NOMO1, HTR1B, MORN5, TENM2, GPRASP1, GPR101, DMC1, RAB27A, CRH, MLLT1, RALYL, MMEL1, TIPE3, ZFP37, CCDC169, BIRC3, ZNF395, SMCP, KLF5, KDM5B, CHPT1, MPP7, CIP2A, PRDM12, FADS3, VWC2, DDX25, THBS4, SDC3, RGS7, AK5, PCDHGA11, ZNF761, FAM117A, SYNPR, KLHL1, DYDC2, MAN1C1, CCDC18, TMEM272, GLB1L2, SPEF2, IL20RA, MAP10, CD200, ZNRF1, SLC27A2, DDC, GREB1L, GLI2, SORCS3, PNMA5, TMEM74B, TPRG1, CACNA1S, HYCC2, USP51, PGRMC1, BRMS1L, CIMIP1, ADAM29, CHAMP1, E2F7, OSBPL10, BLVRA, CDKN3, CRLF1, MRPS30
Column: 41467_2018_3811_MOESM3_ESM.xlsx-AHBA_n6_diffExpr_Striatal_Count-Limbic
Caption: 2587, somato/motor = 532, ventral attention = 30, dorsal attention = 39, control = **1**  Supplementary Data 1

Genes (45): MYOT, WFDC2, RBP7, LGR6, SMAD7, SEMA7A, MPST, ATP2A3, HSD17B3, P2RY2, BATF, HPSE2, EFR3B, HHIP, ANGPTL2, PVALB, SCARB1, C11orf24, LPAR1, HPN, GRB14, HR, SOHLH1, ELL2, BCAS1, IVNS1ABP, TECTA, CNDP1, TRPC3, ARRDC2, SLC5A11, PRKAG3, HSD11B1, FAM222A, PRL, MVP, OSBPL1A, COL9A3, S1PR5, GNRH1, TESPA1, RHBDL3, NEB, SYNDIG1, AZGP1
Column: 41467_2018_3811_MOESM3_ESM.xlsx-AHBA_n6_diffExpr_Striatal_Count-VentAttn
Caption: 2587, somato/motor = 532, ventral attention = 30, dorsal attention = 39, control = **1**  Supplementary Data 1

Genes (661): PSRC1, SRPX2, SLC35C1, LHPP, TMEM184C, NUAK1, INSIG1, SMPD3, TMC6, PARP1, FAM241A, AFF1, ARHGEF10, FOXN3, FAM107B, PTH1R, C10orf90, TRIM56, MMP15, CX3CL1, DMBT1, PACS2, PROX1, MCM7, EDIL3, PLS3, ABCD2, DBNDD2, NQO1, CXCL3, MITF, SYNE2, B2M, KLK6, TMEM132A, PPP1R13L, LONRF3, CMTM5, RRBP1, POLD1, SPTLC2, MFNG, ATP2A3, CCND1, ITIH5, NDUFS3, PEX5L, WIPI1, FRMD6, LSS, RPS6KA2, RGS9, PSTPIP1, GJB1, FOXC1, MYH9, ITGB1, MTBP, PMEPA1, SCD, CLMN, FRZB, HCN4, PECAM1, CYP1B1, CTNNA3, ZNF652, SFTPC, SLC38A5, ATP10A, TFEB, PREX1, ZNF189, DMRT2, PLA2G4A, CCDC9B, EMP2, ZNF385B, EMB, OR5B21, TMEM145, TCF7L1, LAMA2, SH3PXD2A, PLCB1, PLCE1, RHOBTB1, ARHGAP10, DIP2B, GJC2, RAB33A, CTDSPL, SLC14A1, EXPH5, PCSK6, SPACA6, FLNB, TAL1, FAM131B, LAMC3, CACNA2D4, RHBDL2, ELAPOR2, EFHD1, FAM78A, SH3BP4, OSBPL6, CNTN2, SCN1B, RAB37, MYL9, PRKCSH, OLIG1, CCNE2, ANP32B, LMOD1, APOD, ESRRA, COL11A2, ASIC1, PTPRD, ST18, PLD1, NAV2, HR, RNF182, HHIP, HIP1, KCNJ14, GPR4, LMCD1, STARD5, NACC1, ADGRA2, AFF3, TMEM171, SLC12A7, MYOF, RORA, OR10C1, LRRC39, IL6ST, GML, SELENOP, DMRTC2, CPPED1, MALL, DDB2, TMEM98, KPRP, MAP3K3, ANXA6, STMN4, ITM2A, PRSS55, MGAT5B, MCF2L, HIGD1B, CDKN1C, MOG, COL9A2, MAP4, TP53INP2, ITGB5, PFN1, LATS2, MT1F, PLEKHA1, DYSF, COL4A4, PLCB4, OPTN, HPGD, CERS2, EPB41L3, MCAM, NBL1, SDR16C5, DYNC1LI2, NDE1, ABTB2, FOXF2, SRPK3, CHRNA2, IFITM1, AMOTL2, FAM222A, RASSF2, TAGLN2, SLCO2B1, CIAO3, MROH6, CEMIP2, NCSTN, GGT5, CDK2AP1, TMEM139, SNX29, GARRE1, CKMT2, EEPD1, FAM234A, C21orf91, SH3BGRL3, RHOB, LIPE, USP32, MS4A15, KCNH3, FZD10, CLDND1, SLC12A2, RTKN, RAC3, KNG1, RGS7BP, COQ10B, ITIH2, SYT15, KIF13B, PIGT, SFMBT2, STK38, UACA, MUSTN1, ANLN, SLC12A9, KIAA1217, SEMA3B, SPSB1, MSTN, STARD9, CA14, FAXDC2, PEBP4, BBX, OGN, NRGN, CILK1, SLC31A2, GPR158, SDK2, CDH7, MAML2, FGFR2, AMPD3, CA2, SLC18A3, MYO9B, MTFR1, VWF, EMILIN2, ENGASE, DRC11, CNR1, ZNF385D, TPBG, NEB, FBXO32, SPP1, ARRDC2, CUEDC1, GPR37, TST, PDE2A, BUD13, PVALB, RHBDL3, TPM2, LPAR1, HSPA2, PTPRK, SPIB, RHOU, WFDC2, PIM3, SFRP1, FOLH1, AKAIN1, NUDT16, PCDH9, CHADL, SIRT2, C1QTNF1, GPR146, RCSD1, S1PR5, PADI2, TESK2, SZT2, PLOD3, ZNF488, ZBED3, EXOSC10, HPSE2, DYNC1I2, APOL3, CARD10, PCSK1, KANK3, TMEM86B, ISG20, TMCC3, PIP4K2A, FOXE3, CHD1L, NEXN, MOBP, ASPNAT, RRAD, RNF13, LZTS2, SLC10A1, SERPINF2, SLC22A9, RCAN2, CDK14, TBX2, SPHK2, DCAF8L2, IFI27, VASH1, PDE9A, SYNDIG1, RFFL, CXXC5, MEIS1, PLEKHG3, SLC16A3, RNF130, DDX39A, IGF2BP2, ATG4C, WWC3, SOCS2, PMP22, CDK6, ANGPTL2, CSRP1, RETREG1, NPC2, PRKCQ, COL18A1, PDE10A, ELOVL7, PRR5L, TANC1, FAM124A, ANKRD13A, CST5, CALM2, EIF5A2, ADCY4, USH1C, SHTN1, DAB2IP, PCDH12, TCIRG1, ZCCHC24, CDK18, CAVIN4, SYNDIG1L, LAMP1, NAGS, SLC45A3, SNTG2, SAMD5, MTMR14, CAMK2N1, CD248, MYO1D, SNORC, ACTN4, CPLX2, IP6K2, MVP, DAB2, NALF1, LDLRAD4, DAAM2, BCAS1, CYREN, SLC20A2, HSD11B2, TMEM204, FGF1, SP9, ESAM, NMB, DSCAM, NRBP2, HSD11B1, OR7E24, SLC6A13, TBC1D10B, COL15A1, AZGP1, NIBAN1, FAM135B, ANKRD24, GDF11, MAP3K11, INF2, TECTA, SESTD1, C1orf198, ASTN2, TCHP, PELI2, CBLN1, ENPP2, MPST, GRIN2A, TRAK2, CPM, LEF1, PACC1, SAMD1, PPP1R15B, MAG, TRPC3, NIPAL4, JAML, PLEKHH1, AIF1L, C11orf24, WSB2, CDR2L, TMEM273, KIF13A, PCP4, NKD1, IFIT2, CRTC2, HPN, TGFBR2, SEMA4C, SUSD2, SEC14L5, ADAMTS5, ROM1, KLF13, OSBPL1A, NGEF, ROBO4, AK2, TMEM125, RASSF4, ZBTB7A, SOHLH1, ABCB1, ULK3, PIP5KL1, LACC1, GARIN5A, PTGDS, IGFBP7, MYRF, UNC5B, ENTPD3, RYR1, QDPR, PPP1R14A, DPYSL5, JAM3, ABCG2, NUDT8, PHF12, PDE8B, CUX1, BACE2, CNDP1, STK39, CCDC150, FLYWCH2, NOSTRIN, HMBS, ST6GALNAC1, IQGAP1, RECQL5, SLC48A1, TIE1, SCARB1, PLAUR, DIRAS2, ARHGAP21, CAPN3, MRGPRF, SPOCK1, TJP2, TRIM2, CHST6, RYR3, COL9A3, FAM219A, SPEG, ECM1, SLC39A12, FCHO1, ALDH1A1, STRN4, KCNT1, CLDN11, ABHD6, IGF2, LANCL1, STXBP6, PKDCC, ASPHD1, JARID2, KNOP1, IL3RA, CCM2L, LDLRAP1, IVNS1ABP, WIPF1, MAFK, A2M, GLI3, LHFPL6, PTPRH, PAQR4, TMEM165, ZNF536, TMTC4, NCALD, CRYAB, LCP2, ANK1, TMEM63A, RNF214, SLC25A23, SYNJ2, MTMR2, SH3TC2, REEP3, THBS2, CDK16, CEP104, DUSP16, SSH3, MBOAT2, RBP7, UBE2G2, SMAD7, MAPK4, ST6GALNAC3, PLXDC1, SRGAP1, SLC22A10, IDI2, CFL2, NRN1L, P2RY2, HSD17B3, CD320, DUS1L, GPRIN3, PPARD, LRTM2, SMARCD2, OSCAR, AFMID, USP54, MYO1E, SHD, CCDC125, MYLK, SEMA4D, NCOR2, SLC5A11, TGFB1I1, PAIP2B, PRMT7, NKX2-2, YARS1, JCAD, LAYN, CARD19, ST3GAL6, LLGL2, GDPD5, PFKP, IFRD2, ITPK1, PLCXD1, COLEC12, SCAF1, CC2D1B, LDLR, CRABP2, GPIHBP1, NDRG1, ITGA1, ASPA, SMYD2, COL4A2, HECW1, DIO2, OLFML2A, INSR, PTPRB, NKX6-2, CPLX1, SHROOM4, GPR20, PXK, GPSM2, ADAMTS4, EFR3B, TBX3, CLDN5, SCARA3, ITIH4, PANX3, HSPA12B, UGT8, RDH12, CPT2, ELL2, ARHGAP22, LIME1, SLC24A2, NFE2L3, TESPA1, GRB14, PAQR8, TESC, CDH6, SEMA7A, ERMN, COL5A3, SRPK1, CNKSR3, PUS7, LGALS9C, SGK2, KLF9, MINDY1, ASPN, SOX8, ACTL6A, SLC22A15, COL4A5, LGR6, GREM2, VAMP3, WNT16, TAL2, IRF7, MAP6D1, CDKN2A, PRKAG3, CCDC61, DMKN, GUCA2B, CD52, DENND5A, FA2H, SYNE4, RILPL1
Column: 41467_2018_3811_MOESM3_ESM.xlsx-AHBA_n6_diffExpr_Striatal_Count-SomMot
Caption: 2587, somato/motor = 532, ventral attention = 30, dorsal attention = 39, control = **1**  Supplementary Data 1

Paper: PMC5897339 (part 3 of 4)
